Paper: PMC11978951
Source: Rummagene, which extracts columns of genes from supplementary tables. Genes are given as human symbols even where the study used another organism, and not in the table's order.

Column: 41598_2025_Article_94793.nxml-Table_2-Name
Genes (10): HSP90AA1 HIF1A EP300 MTOR AKT1 ESR1 STAT3 MDM2 AR NFKB1

Column: 41598_2025_Article_94793.nxml-Table_3-Gene_Symbol
Genes (14): CREBBP EP300 MTOR STAT3 VEGFA PIK3R1 AKT1 NFKB1 TLR4 SERPINE1 EGFR PIK3CA AKT2 HIF1A
